Paper: PMC12639972
Gene lists read by software from the paper's tables and supplementary files (Rummagene). Names were converted to human gene symbols, whatever the organism studied; row order is not kept.

Column: 13023_2025_Article_4042.nxml-Table_2-Genes
Genes (18): ANXA11, ATXN2, C9orf72, CCNF, CHCHD10, CHIT1, EWSR1, FUS, GLT8D1, KIF5A, MATR3, NEK1, SOD1, SPG11, TAF15, TARDBP, TBK1, TUBA4A
